Paper: PMC7581004
Gene lists read by software from the paper's tables and supplementary files (Rummagene). Names were converted to human gene symbols, whatever the organism studied; row order is not kept.

Column: pgen.1008718.s003.docx-0-Nearest_gene
Caption: discovery, replication and combined meta-analyses are shown in Table 1 and S2 Table and **S3 Table**  Directions of effect for the individual discovery and replication studies for all 47 loci with P-values <5 x 10−6 in the discovery analysis.(DOCX)  Click here for additional data file
Genes (39): ADAMTSL3, ADCY3, ALKAL2, BCDIN3D, BDNF, C4orf33, CADM1, CDH18, CMKLR2, ELP3, FTO, GALNT10, GFRAL, GNAI3, GNPDA2, GRM4, HMGA2, ISL1, LMX1B, LUZP2, MAPK3, MC4R, METTL15, NEDD4L, NEGR1, PEX5L, PHF2, POMK, PPARD, PRRC2A, RMI1, SEC16B, SLC39A8, SLC45A3, SP2, TET1, TFAP2B, TMEM18, UGGT1

Column: pgen.1008718.s009.xlsx-S9a_Table-Unnamed_15
Caption: from the Leipzig Adipose Tissue Childhood Cohort [32]. Full results can be found in **S9 Table**  Expression levels of the 25 childhood BMI SNPs in the Adipose Tissue Childhood Cohort- Separate Excel sheet.(XLSX)  Click here for additional data file
Genes (28): ADCY3, APOM, ATP8B1, BDNF, CCDC34, CHD9, CLU, CTSE, DDX39B, DHH, EFR3B, FKBPL, GALNT10, GPANK1, GSTM1, GSTM2, GSTM5, HLA-C, KCNH3, KNOP1, NUCKS1, PM20D1, RAB29, RASAL2, SRGAP2, VARS2, WDR47, ZDBF2

Column: pgen.1008718.s009.xlsx-S9b_Table-Unnamed_15
Genes (27): AMIGO1, ANGPTL1, APOM, ASIC1, ATF6B, BANK1, BDNF, DDR1, DHX16, FZD3, GPANK1, GSTM1, GSTM2, GTF2H4, KNOP1, LIMA1, MRPS18B, NUCKS1, PM20D1, PRRC2A, RASAL2, RNF5, SLC9B1, TUBB, TYW3, UBE2D3, VWA7

Column: pgen.1008718.s009.xlsx-S9c_Table-Unnamed_15
Genes (17): AKTIP, CRYZ, CYB561D1, DIP2B, DNAJC27, FAM228A, GSTM1, GSTM2, GSTM4, HLA-C, KNOP1, PMAIP1, PPP1R18, SF3B6, SLC9B1, SNTG2, SPATS2

Column: pgen.1008718.s010.xlsx-S10a_Table-Unnamed_1
Caption: (ADCY3, DNAJC27-AS1, CENPO, ADAM23, LIN7C, TFAP2B) across a range of tissues (S8 Table and **S10A and S10B Table**)  Colocalization analyses with GTEx v7—Separate Excel sheet.(XLSX)  Click here for additional data file
Genes (5): ADAM23, ADCY3, CENPO, LIN7C, TFAP2B

Column: pgen.1008718.s008.xlsx-Supplementary_Table_S7-Unnamed_1
Caption: childhood BMI. A summary of relevant information from all strategies can be found in **S8 Table**  Look up of the 25 nearest genes and candidate genes indicated by colocalization analysis- Separate Excel sheet.(XLSX)  Click here for additional data file
Genes (24): ADCY3, ALKAL2, BCDIN3D, BDNF, CADM1, CMKLR2, ELP3, FPGT-TNNI3K, FTO, GALNT10, GNAI3, GNPDA2, GPRC5B, MC4R, METTL15, NEDD4L, NEGR1, PRRC2A, SEC16B, SLC39A8, SLC45A3, TFAP2B, TMEM18, TNNI3K

Column: pgen.1008718.s008.xlsx-Supplementary_Table_S7-Unnamed_6
Genes (5): ADAM23, ADCY3, CENPO, DNAJC27, TFAP2B

Column: pgen.1008718.s008.xlsx-Supplementary_Table_S7-Unnamed_7
Genes (30): ADAM23, ADCY3, ALKAL2, BCDIN3D, BDNF, CADM1, CENPO, CMKLR2, DNAJC27, ELP3, FPGT-TNNI3K, FTO, GALNT10, GNAI3, GNPDA2, GPRC5B, GSTM1, GSTM2, KNOP1, MC4R, METTL15, NEDD4L, NEGR1, PRRC2A, SEC16B, SLC39A8, SLC45A3, TFAP2B, TMEM18, TNNI3K

Column: pgen.1008718.s006.docx-0-Nearest_gene; pgen.1008718.s012.docx-0-Nearest_gene
Caption: of children aged <6 years (remaining Nsensitvity analysis = 55,354), which showed similar results (**S6 Table**)  Results for the 25 SNPs with P-values <5 x 10−8 in the combined analysis, restricted to children aged ≥ 6 years.(DOCX)  Click here for additional data file
Genes (22): ADCY3, ALKAL2, BCDIN3D, BDNF, CADM1, CMKLR2, ELP3, FTO, GALNT10, GNAI3, GNPDA2, GPRC5B, MC4R, METTL15, NEDD4L, NEGR1, PRRC2A, SEC16B, SLC39A8, SLC45A3, TFAP2B, TMEM18

Column: pgen.1008718.s002.xlsx-S2_Table-Unnamed_3
Caption: Results of the discovery, replication and combined meta-analyses are shown in Table 1 and **S2 Table**  Results of the discovery, replication and combined analyses for all 47 independent loci with P-values <5 x 10−6 in the discovery analysis—Separate Excel sheet.(XLSX)  Click here for additional data file
Genes (40): ADAMTSL3, ADCY3, ALKAL2, BCDIN3D, BDNF, C4orf33, CADM1, CDH18, CMKLR2, ELP3, FTO, GFRAL, GNAI3, GNPDA2, GPRC5B, GRM4, HMGA2, ISL1, LMX1B, LUZP2, MAPK3, MC4R, METTL15, MFAP3, NEDD4L, NEGR1, PEX5L, PHF2, POMK, PPARD, PRRC2A, RMI1, SEC16B, SLC39A8, SLC45A3, SP2, TET1, TFAP2B, TMEM18, UGGT1
